Paper: PMC8175585
Source: Rummagene, which extracts columns of genes from supplementary tables. Genes are given as human symbols even where the study used another organism, and not in the table's order.

Column: 42003_2021_Article_2225.nxml--Gene
Caption: To identify potential downstream mediators of PD-**1**  Plasma membrane proteins that were phosphorylated downstream of PD-1 signalingDOK1ANXA2CD3EPECAM1ZAP70PTPN6DBNLLCKCD28CD247LY9RIPK1CD3DLATATP2C2HCLS1PAG1SLAMF6WIPF2PPP1CACD84TIAM1
Genes (22): ANXA2, ATP2C2, CD247, CD28, CD3D, CD3E, CD84, DBNL, DOK1, HCLS1, LAT, LCK, LY9, PAG1, PECAM1, PPP1CA, PTPN6, RIPK1, SLAMF6, TIAM1, WIPF2, ZAP70
